Paper: PMC4599732 (part 2 of 2)
Source: Rummagene, which extracts columns of genes from supplementary tables. Genes are given as human symbols even where the study used another organism, and not in the table's order.

Column: pone.0139446.s009.xlsx-GO_EnrichmentAnalisys-Unnamed_22
Caption: of the top 250 transcripts that are consistently up- and down-regulated in the cMap (**S2 Table**)  Paclitaxel optimal signature and GO enrichment analysis.(XLSX)  Click here for additional data file
Genes (31): PSRC1, PSMD12, LITAF, TOP2A, MBD3, TTF1, SYT1, TUSC2, HNRNPDL, KMT2A, TLE1, MCM4, KIF2C, VPS72, SUGP1, ROCK2, PLK1, RXRA, PRDX3, JUNB, KAT6B, NR3C1, TUT4, MED13L, NAA15, RBM4, NUSAP1, KARS1, UBR2, SEC61A1, VKORC1

Column: pone.0139446.s009.xlsx-GO_EnrichmentAnalisys-Unnamed_23
Caption: of the top 250 transcripts that are consistently up- and down-regulated in the cMap (**S2 Table**)  Paclitaxel optimal signature and GO enrichment analysis.(XLSX)  Click here for additional data file
Genes (28): TUBA1A, KAT6B, TUT4, SUGP2, KIF4A, PKP1, SIRT7, TOP2A, VPS72, TLR4, MED13L, RPE, UBE2N, ID1, KLHDC3, PSMD12, PDCD6, PSAP, RANBP1, KLF10, SAP18, NCOA3, NFATC2IP, SEC61G, KARS1, TNPO2, SUPT3H, MDM2

Column: pone.0139446.s009.xlsx-GO_EnrichmentAnalisys-Unnamed_24
Caption: of the top 250 transcripts that are consistently up- and down-regulated in the cMap (**S2 Table**)  Paclitaxel optimal signature and GO enrichment analysis.(XLSX)  Click here for additional data file
Genes (26): JUNB, UBR2, SEL1L, USO1, SRSF8, PSMC3IP, SMARCA5, TUBGCP2, NCOR1, PSRC1, MKI67, SUPT6H, MED13L, RAI14, ZBTB7A, KLHDC3, LRPPRC, RPL28, LRCH4, MED23, PNISR, PLK1, LITAF, STAU2, NCOA3, NR3C1

Column: pone.0139446.s009.xlsx-GO_EnrichmentAnalisys-Unnamed_25
Caption: of the top 250 transcripts that are consistently up- and down-regulated in the cMap (**S2 Table**)  Paclitaxel optimal signature and GO enrichment analysis.(XLSX)  Click here for additional data file
Genes (23): TOP2A, MKI67, TUBGCP4, SEMA4F, RANBP1, SIVA1, NCOR1, LRPPRC, TLE1, LYN, RBM4, SMARCC2, NLK, MBD3, MCM4, PDCD6, U2SURP, SIRT7, RPL37A, METTL3, PSRC1, KLF10, KMT2A

Column: pone.0139446.s009.xlsx-GO_EnrichmentAnalisys-Unnamed_26
Caption: of the top 250 transcripts that are consistently up- and down-regulated in the cMap (**S2 Table**)  Paclitaxel optimal signature and GO enrichment analysis.(XLSX)  Click here for additional data file
Genes (22): MAP1S, MCM4, MED23, PSMC3IP, SMUG1, RPS28, RANBP1, TUBA1A, SIVA1, SAP18, NUSAP1, MDM2, SIGLEC5, NCOA3, NFATC1, MED13L, TSEN2, KMT2A, UBR2, SMARCA2, LRPPRC, MRPS18A

Column: pone.0139446.s009.xlsx-GO_EnrichmentAnalisys-Unnamed_27
Caption: of the top 250 transcripts that are consistently up- and down-regulated in the cMap (**S2 Table**)  Paclitaxel optimal signature and GO enrichment analysis.(XLSX)  Click here for additional data file
Genes (21): NFX1, TSEN2, RBM4, MARK4, SQLE, NCOA3, MED13L, MCM4, PBX3, SLC25A22, TUBGCP2, SIRT7, SPG11, TUT4, MRPS18A, STAU2, KAT6B, SMARCA5, MDM2, MED23, NAA15

Column: pone.0139446.s009.xlsx-GO_EnrichmentAnalisys-Unnamed_28
Caption: of the top 250 transcripts that are consistently up- and down-regulated in the cMap (**S2 Table**)  Paclitaxel optimal signature and GO enrichment analysis.(XLSX)  Click here for additional data file
Genes (20): RBM5, SMARCA2, WDR1, TTF1, NR4A2, PLK1, SNU13, MDM2, TUBGCP4, UNG, NCOR1, METTL3, KMT2A, NR3C1, TOP2A, MED23, STAU2, MBD3, KAT6B, SMARCC2

Column: pone.0139446.s009.xlsx-GO_EnrichmentAnalisys-Unnamed_29
Caption: of the top 250 transcripts that are consistently up- and down-regulated in the cMap (**S2 Table**)  Paclitaxel optimal signature and GO enrichment analysis.(XLSX)  Click here for additional data file
Genes (18): NR3C1, MICALL1, TUBA1A, TMED9, ZMAT3, RING1, NRF1, METTL3, KAT6B, SMARCA5, UQCRB, NLK, MED23, SAP18, NCOR1, SMUG1, PAPOLA, NFATC1

Column: pone.0139446.s009.xlsx-GO_EnrichmentAnalisys-Unnamed_30
Caption: of the top 250 transcripts that are consistently up- and down-regulated in the cMap (**S2 Table**)  Paclitaxel optimal signature and GO enrichment analysis.(XLSX)  Click here for additional data file
Genes (15): ORC1, MKI67, PAX1, NLK, NFX1, UQCRC2, NUSAP1, PDCD6, SIRT7, SLC29A2, SMARCC2, TUBGCP2, NAA15, SON, TMEM106C

Column: pone.0139446.s009.xlsx-GO_EnrichmentAnalisys-Unnamed_31
Caption: of the top 250 transcripts that are consistently up- and down-regulated in the cMap (**S2 Table**)  Paclitaxel optimal signature and GO enrichment analysis.(XLSX)  Click here for additional data file
Genes (16): TUBGCP4, NUSAP1, SMARCD2, NLK, SNRPD1, PNN, TBP, SMARCA2, YWHAZ, PBX3, TMEM132A, NAA15, SNU13, PAPOLA, NFATC2IP, MRPS18A

Column: pone.0139446.s009.xlsx-GO_EnrichmentAnalisys-Unnamed_32
Caption: of the top 250 transcripts that are consistently up- and down-regulated in the cMap (**S2 Table**)  Paclitaxel optimal signature and GO enrichment analysis.(XLSX)  Click here for additional data file
Genes (15): MRPS31, NR4A2, POLR3K, NR3C1, PNN, TBP, PSRC1, PDIA5, PBX3, SNU13, SRPK2, WDR1, PDLIM5, SMARCA5, TTF1

Column: pone.0139446.s009.xlsx-GO_EnrichmentAnalisys-Unnamed_33
Caption: of the top 250 transcripts that are consistently up- and down-regulated in the cMap (**S2 Table**)  Paclitaxel optimal signature and GO enrichment analysis.(XLSX)  Click here for additional data file
Genes (15): PDCD6, STAU2, ORC1, PDIA5, PNN, TTF1, PLK1, NCOA3, SMARCC2, RELB, PPP5C, POLD4, NR3C1, NRF1, KAT6B

Column: pone.0139446.s009.xlsx-GO_EnrichmentAnalisys-Unnamed_34
Caption: of the top 250 transcripts that are consistently up- and down-regulated in the cMap (**S2 Table**)  Paclitaxel optimal signature and GO enrichment analysis.(XLSX)  Click here for additional data file
Genes (14): NCOA3, SMARCD2, POLR3K, PLK1, RXRA, RBM4, PRP4K, VPS72, PNN, SUPT3H, PAX1, PAPOLA, ORC1, RING1

Column: pone.0139446.s009.xlsx-GO_EnrichmentAnalisys-Unnamed_35
Caption: of the top 250 transcripts that are consistently up- and down-regulated in the cMap (**S2 Table**)  Paclitaxel optimal signature and GO enrichment analysis.(XLSX)  Click here for additional data file
Genes (13): SIRT5, SAP18, PNN, PAPOLA, PBX3, TBP, TAF1B, ZBTB7A, RAD17, POLR3K, RING1, NCOR1, NCAPD2

Column: pone.0139446.s009.xlsx-GO_EnrichmentAnalisys-Unnamed_36
Caption: of the top 250 transcripts that are consistently up- and down-regulated in the cMap (**S2 Table**)  Paclitaxel optimal signature and GO enrichment analysis.(XLSX)  Click here for additional data file
Genes (15): SIRT7, ZNF12, NCOR1, SLC29A2, TTF1, PNN, POLD4, RBM4, RELB, SIRT5, NFATC1, TLE1, PRDX3, SUPT3H, RAI14

Column: pone.0139446.s009.xlsx-GO_EnrichmentAnalisys-Unnamed_37
Caption: of the top 250 transcripts that are consistently up- and down-regulated in the cMap (**S2 Table**)  Paclitaxel optimal signature and GO enrichment analysis.(XLSX)  Click here for additional data file
Genes (15): POLD4, ZNF226, SNRPD1, POLR3K, SUPT6H, PSMC3IP, VPS72, NLK, TOP2A, RBM4, RING1, NFX1, SMARCA2, RBM5, SLC29A2

Column: pone.0139446.s009.xlsx-GO_EnrichmentAnalisys-Unnamed_38
Caption: of the top 250 transcripts that are consistently up- and down-regulated in the cMap (**S2 Table**)  Paclitaxel optimal signature and GO enrichment analysis.(XLSX)  Click here for additional data file
Genes (15): TRIB3, SMARCA5, RBM4, SAP18, RBM5, TLE1, POLR3K, NUSAP1, NLK, PPIL2, RPAP1, ZBTB7A, SNRPD1, SRPK2, ZNF266

Column: pone.0139446.s009.xlsx-GO_EnrichmentAnalisys-Unnamed_39
Caption: of the top 250 transcripts that are consistently up- and down-regulated in the cMap (**S2 Table**)  Paclitaxel optimal signature and GO enrichment analysis.(XLSX)  Click here for additional data file
Genes (15): STAU2, ROCK2, SAP18, PPIL2, UTP20, SUGP1, CNOT9, TLE3, SMARCC2, PSAP, SRPK2, PDS5A, ZNF468, NR4A2, ZNF12

Column: pone.0139446.s009.xlsx-GO_EnrichmentAnalisys-Unnamed_40
Caption: of the top 250 transcripts that are consistently up- and down-regulated in the cMap (**S2 Table**)  Paclitaxel optimal signature and GO enrichment analysis.(XLSX)  Click here for additional data file
Genes (15): SUPT3H, TULP3, RAD17, NRF1, PNISR, ZNF22, RXRA, SMARCD2, ZNF473, ZNF226, SIRT7, PSAP, RPL28, STAU2, PKP1

Column: pone.0139446.s009.xlsx-GO_EnrichmentAnalisys-Unnamed_41
Caption: of the top 250 transcripts that are consistently up- and down-regulated in the cMap (**S2 Table**)  Paclitaxel optimal signature and GO enrichment analysis.(XLSX)  Click here for additional data file
Genes (14): SIVA1, SIRT7, ZNF586, RPL37A, RBM4, RAD17, ZNF165, SUPT3H, TBP, TAF1B, PAX1, PLK1, ZNF266, SETD2

Column: pone.0139446.s009.xlsx-GO_EnrichmentAnalisys-Unnamed_42
Caption: of the top 250 transcripts that are consistently up- and down-regulated in the cMap (**S2 Table**)  Paclitaxel optimal signature and GO enrichment analysis.(XLSX)  Click here for additional data file
Genes (12): RBM5, RPS28, TLE1, PBX3, SUPT3H, TAF1B, TTF1, SIVA1, PSRC1, SMARCA2, ZNF468, RBM4

Column: pone.0139446.s009.xlsx-GO_EnrichmentAnalisys-Unnamed_43
Caption: of the top 250 transcripts that are consistently up- and down-regulated in the cMap (**S2 Table**)  Paclitaxel optimal signature and GO enrichment analysis.(XLSX)  Click here for additional data file
Genes (12): VPS72, SAP18, TIMM10, ZNF473, TOP2A, SUGP1, RANBP1, RBM5, SMARCA5, PSRC1, SMARCA2, SUPT6H

Column: pone.0139446.s009.xlsx-GO_EnrichmentAnalisys-Unnamed_44
Caption: of the top 250 transcripts that are consistently up- and down-regulated in the cMap (**S2 Table**)  Paclitaxel optimal signature and GO enrichment analysis.(XLSX)  Click here for additional data file
Genes (12): TLE1, RELB, SUGP1, TRIB3, SMARCC2, ZBTB7A, RING1, SMARCA5, SAP18, TAF1B, ZNF586, SIRT7

Column: pone.0139446.s009.xlsx-GO_EnrichmentAnalisys-Unnamed_45
Caption: of the top 250 transcripts that are consistently up- and down-regulated in the cMap (**S2 Table**)  Paclitaxel optimal signature and GO enrichment analysis.(XLSX)  Click here for additional data file
Genes (11): TLE1, TOP2A, SMARCD2, PNISR, RPL10, SUGP1, UTP20, RING1, ZNF12, SMARCA5, SMARCC2

Column: pone.0139446.s009.xlsx-GO_EnrichmentAnalisys-Unnamed_46
Caption: of the top 250 transcripts that are consistently up- and down-regulated in the cMap (**S2 Table**)  Paclitaxel optimal signature and GO enrichment analysis.(XLSX)  Click here for additional data file
Genes (11): ZNF226, SLC29A2, ZNF22, TLE3, TBP, SIRT7, TRIB3, SMUG1, CNOT9, PNISR, SMARCC2

Column: pone.0139446.s009.xlsx-GO_EnrichmentAnalisys-Unnamed_47
Caption: of the top 250 transcripts that are consistently up- and down-regulated in the cMap (**S2 Table**)  Paclitaxel optimal signature and GO enrichment analysis.(XLSX)  Click here for additional data file
Genes (10): UTP20, SRPK2, ZNF266, SON, SMUG1, TRIB1, RXRA, SIRT7, TRIB3, SIVA1

Column: pone.0139446.s009.xlsx-GO_EnrichmentAnalisys-Unnamed_48
Caption: of the top 250 transcripts that are consistently up- and down-regulated in the cMap (**S2 Table**)  Paclitaxel optimal signature and GO enrichment analysis.(XLSX)  Click here for additional data file
Genes (10): TTF1, SETD2, ZNF468, SS18L1, STAU2, SMARCA2, ZNF165, ZNF22, TBP, SIVA1

Column: pone.0139446.s009.xlsx-GO_EnrichmentAnalisys-Unnamed_49
Caption: of the top 250 transcripts that are consistently up- and down-regulated in the cMap (**S2 Table**)  Paclitaxel optimal signature and GO enrichment analysis.(XLSX)  Click here for additional data file
Genes (9): TOP2A, TBCC, TSEN2, SIRT5, ZNF22, SMARCA2, ZNF473, UBE2N, SMARCA5

Column: pone.0139446.s009.xlsx-GO_EnrichmentAnalisys-Unnamed_50
Caption: of the top 250 transcripts that are consistently up- and down-regulated in the cMap (**S2 Table**)  Paclitaxel optimal signature and GO enrichment analysis.(XLSX)  Click here for additional data file
Genes (8): SMARCA5, VPS72, TRIM32, ZNF586, TRIB3, TTF1, SUPT3H, SMARCC2

Column: pone.0139446.s009.xlsx-GO_EnrichmentAnalisys-Unnamed_51
Caption: of the top 250 transcripts that are consistently up- and down-regulated in the cMap (**S2 Table**)  Paclitaxel optimal signature and GO enrichment analysis.(XLSX)  Click here for additional data file
Genes (7): SMUG1, TSEN2, ZBTB7A, TUBA1A, SMARCC2, SUPT6H, ZMAT3

Column: pone.0139446.s009.xlsx-GO_EnrichmentAnalisys-Unnamed_52
Caption: of the top 250 transcripts that are consistently up- and down-regulated in the cMap (**S2 Table**)  Paclitaxel optimal signature and GO enrichment analysis.(XLSX)  Click here for additional data file
Genes (6): SMUG1, SON, TTF1, TAF1B, TUBGCP2, ZNF12

Column: pone.0139446.s009.xlsx-GO_EnrichmentAnalisys-Unnamed_53
Caption: of the top 250 transcripts that are consistently up- and down-regulated in the cMap (**S2 Table**)  Paclitaxel optimal signature and GO enrichment analysis.(XLSX)  Click here for additional data file
Genes (6): TBP, ZNF226, TUBGCP4, TLE1, WDR1, SON

Column: pone.0139446.s009.xlsx-GO_EnrichmentAnalisys-Unnamed_54
Caption: of the top 250 transcripts that are consistently up- and down-regulated in the cMap (**S2 Table**)  Paclitaxel optimal signature and GO enrichment analysis.(XLSX)  Click here for additional data file
Genes (6): UTP20, ZNF266, TSEN2, TBP, TLE3, YWHAZ

Column: pone.0139446.s009.xlsx-GO_EnrichmentAnalisys-Unnamed_55
Caption: of the top 250 transcripts that are consistently up- and down-regulated in the cMap (**S2 Table**)  Paclitaxel optimal signature and GO enrichment analysis.(XLSX)  Click here for additional data file
Genes (6): ZNF468, TSEN2, WDR1, TTF1, ZMAT3, TLR4

Column: pone.0139446.s009.xlsx-GO_EnrichmentAnalisys-Unnamed_56
Caption: of the top 250 transcripts that are consistently up- and down-regulated in the cMap (**S2 Table**)  Paclitaxel optimal signature and GO enrichment analysis.(XLSX)  Click here for additional data file
Genes (5): ZNF473, ZNF22, TRIB3, TTF1, ZMAT3

Column: pone.0139446.s012.xlsx-stabilising_signature-Unnamed_1
Caption: of effects on transcription and obtaining a signature of suitable size, the microtubule-stabilising signature (**S5 Table**)  Microtubule stabilising signature and GO enrichment analysis.(XLSX)  Click here for additional data file
Genes (84): FADS2, VAV3, FBXO31, ACTG1, SGK1, TRPM8, CFLAR, CCPG1, BMP7, KCNJ15, MAPK1IP1L, CAPN2, GNL3L, NMT2, NR2F2, ACOT8, RBM26, CANX, ARL4C, GNAZ, AGBL5, EIF5, PRRC2C, KLRD1, NUP210, SPTAN1, RTEL1, SP4, TUBA1A, ZC3H12A, PORCN, CAPRIN1, PRPF19, DNAJB12, TUBA4A, PEBP1, CNTNAP1, CEP135, SHOX2, IL2RG, ZNF211, PGGT1B, TGFB2, TUBB3, ZFAND5, HS1BP3, SPEG, PATJ, PTGDR2, PRDX2, IDO1, RRP1, EGLN3, ELOVL6, RNASET2, BMP6, TMOD3, SEC22B, CDH8, NCF2, MMP14, C7orf25, HLA-B, FZD4, OLFML3, NTF3, CDKN1A, PEX7, TUBB6, FAM53C, SMARCA2, RBM12, ARPC5L, PLAC8, WDR41, TUBB4B, PATZ1, EBNA1BP2, DUSP12, TSN, DUSP1, TMEM94, SCAMP1, F5

Column: pone.0139446.s012.xlsx-GO_enrichment_analysis-Genes
Genes (15): SEC22B, CDKN1A, MMP14, KCNJ15, TRPM8, NUP210, ZC3H12A, BMP6, ACOT8, PRPF19, SCAMP1, ZFAND5, ACTG1, TUBB4B, GNAZ

Column: pone.0139446.s010.xlsx-P-PI_Inconsistent_Signature-Unnamed_1
Caption: The two lists of genes are in **S3 Table**  Paclitaxel/Proteasome-inhibitors inconsistent signature and GO analysis.(XLSX)  Click here for additional data file
Genes (72): FOCAD, MBD3, DIAPH1, UTP20, PDE3B, ALG8, GTSE1, POMGNT1, PHLDA2, CERT1, CRLF3, INSIG1, EPS15L1, CNOT9, RALB, SPCS3, TUBGCP2, NCAPD2, MAP1S, RXRA, GPSM2, CENPF, ZCCHC2, NUSAP1, KHNYN, TMED9, ZNF609, SQLE, GTPBP4, ELK1, IDI1, MRC2, IPO9, SNRPD1, AGPAT3, NFATC1, PRRC2A, SPA17, PIMREG, TOP2A, PSRC1, NMRK1, L1CAM, SNX4, UBAP2, ELF4, TLE3, SEPHS1, STAU2, MAVS, CXCL12, NSDHL, ARHGAP19, NLK, RXYLT1, CBX6, CENPE, TMEM106C, SIRT5, RALBP1, PCBP1, ATRX, DHCR7, SEC61G, KAT6B, MKI67, CEP63, ADCK2, TIMM10, PLS1, TRAPPC9, WSB1

Column: pone.0139446.s010.xlsx-P-PI_Inconsistent_Signature-Unnamed_8
Caption: The two lists of genes are in **S3 Table**  Paclitaxel/Proteasome-inhibitors inconsistent signature and GO analysis.(XLSX)  Click here for additional data file
Genes (60): HMG20A, WDR1, NR3C1, DOHH, SPAG1, PSAP, ZNF12, RAD17, HSPA4L, HNRNPDL, RAI14, ROCK2, RINT1, TBP, TSPYL4, NIT1, MDM2, SPAG9, LRIG2, NUP58, LIMS2, GLA, XPO7, HNRNPH3, GCC1, DNAJC7, GTF3C4, LRPPRC, RCAN1, APBB3, PRKAB1, DONSON, ILRUN, QRSL1, RBM4, ZNF266, RER1, PPFIA3, KPNA4, ACVR2A, ZNF468, RPE, PGK1, CACFD1, N4BP2L2, H2AC25, ID1, CEBPD, RBM48, SIRT7, PAPOLA, NXT2, TRIB1, NCDN, ZNF473, DUSP11, RIOK3, CCPG1, CDK16, NAA15

Column: pone.0139446.s010.xlsx-P-PI_GO_Enrichment_Analysis-Genes
Caption: The two lists of genes are in **S3 Table**  Paclitaxel/Proteasome-inhibitors inconsistent signature and GO analysis.(XLSX)  Click here for additional data file
Genes (24): CENPF, ROCK2, ZNF468, POMGNT1, NUSAP1, MKI67, DHCR7, KPNA4, ATRX, HNRNPDL, GTPBP4, SQLE, PDE3B, SPAG9, CEBPD, MAVS, PAPOLA, DIAPH1, PSAP, PSRC1, MAP1S, XPO7, RXRA, RBM4
